Paper: PMC3654835
Source: Rummagene, which extracts columns of genes from supplementary tables. Genes are given as human symbols even where the study used another organism, and not in the table's order.

Column: v1.xml-Table_1-Symbol
Genes (17): AR BSCL2 DCTN1 ERBB3 FUS GLE1 HSPB1 HSPB8 IGHMBP2 NEFL PIP5K1C PLEKHG5 SETX SOD1 TARDBP VAPB YARS1

Column: v1.xml-Table_1-Syndrome
Genes (10): ERBB3 FUS GLE1 NEFL PIP5K1C SETX SMN1 SOD1 TARDBP VAPB

Column: v1.xml-Table_2-Gene
Genes (6): FUS GLE1 HSPB1 IGHMBP2 SETX TARDBP
